Gene lists read by software from the paper's tables and supplementary files (Rummagene). Names were converted to human gene symbols, whatever the organism studied; row order is not kept.

Genes (11): RPS24, RPS13, RPS16, RPS20, RPS21, RPS15, RPS17, RPS26, RPS25, RPS5, RPS23
Column: cs5c06703_si_001.pdf-0-Page

Paper: PMC13730434
